Paper: PMC3794653
Gene lists read by software from the paper's tables and supplementary files (Rummagene). Names were converted to human gene symbols, whatever the organism studied; row order is not kept.

Column: ISRN.DERMATOLOGY2013-203941.nxml--Nearby_gene
Caption: selected from psoriasis GWAS conducted in Caucasian populations (published before December 2012; see Supplementary **Table 1**)  Meta-analysis of associations between 39 selected SNPs and psoriasis age of onset in three case cohorts.aHLA-CIFIH1LCE3B-LCE3CFBXL19SDC4TRAF3IP2IL23RIL12BRPS26IL28RANFKBIARNF114RELIL23ATNIP1NOS2IL13ERAP1TYK2TNFAIP3
Genes (19): REL, NFKBIA, TNFAIP3, NOS2, TRAF3IP2, IL13, IL23R, RPS26, SDC4, IFNLR1, HLA-C, FBXL19, ERAP1, IFIH1, RNF114, IL12B, TNIP1, TYK2, IL23A
